Paper: PMC8854375
Gene lists read by software from the paper's tables and supplementary files (Rummagene). Names were converted to human gene symbols, whatever the organism studied; row order is not kept.

Column: Table_2.xlsx-Sheet1-HLA_family
Caption: molecules, receptors, chemokines, and immunostimulatory factors (31) was also quantified in each sample ( **Supplementary Table 2**)  The list of HLA genes, immune checkpoints and immunomodulators  Click here for additional data file
Genes (20): HFE, HLA-A, HLA-B, HLA-C, HLA-DMA, HLA-DMB, HLA-DOA, HLA-DOB, HLA-DPA1, HLA-DPB1, HLA-DQA1, HLA-DQA2, HLA-DQB1, HLA-DQB2, HLA-DRA, HLA-DRB1, HLA-DRB5, HLA-E, HLA-F, HLA-G

Column: Table_2.xlsx-Sheet1-Immune_checkpoints
Genes (8): CD274, CTLA4, HAVCR2, IDO1, LAG3, PDCD1, PDCD1LG2, TIGIT

Column: Table_2.xlsx-Sheet1-Immunomodulators
Genes (122): B2M, BTNL2, CCL1, CCL11, CCL13, CCL14, CCL15, CCL16, CCL17, CCL18, CCL19, CCL2, CCL20, CCL21, CCL22, CCL23, CCL24, CCL25, CCL26, CCL27, CCL28, CCL3, CCL4, CCL5, CCL7, CCL8, CCR1, CCR10, CCR2, CCR3, CCR4, CCR5, CCR6, CCR7, CCR8, CCR9, CD27, CD276, CD28, CD40, CD40LG, CD48, CD70, CD80, CD86, CX3CL1, CX3CR1, CXCL1, CXCL10, CXCL11, CXCL12, CXCL13, CXCL14, CXCL16, CXCL17, CXCL2, CXCL3, CXCL5, CXCL6, CXCL8, CXCL9, CXCR1, CXCR2, CXCR3, CXCR4, CXCR5, CXCR6, ENTPD1, HHLA2, HLA-A, HLA-B, HLA-C, HLA-DMA, HLA-DMB, HLA-DOA, HLA-DOB, HLA-DPA1, HLA-DPB1, HLA-DQA1, HLA-DQA2, HLA-DQB1, HLA-DRA, HLA-DRB1, HLA-E, HLA-F, HLA-G, ICOS, ICOSLG, IL2RA, IL6, IL6R, KLRC1, KLRK1, LTA, MICB, NT5E, PVR, RAET1E, TAP1, TAP2, TAPBP, TMIGD2, TNFRSF13B, TNFRSF13C, TNFRSF14, TNFRSF17, TNFRSF18, TNFRSF25, TNFRSF4, TNFRSF8, TNFRSF9, TNFSF13, TNFSF13B, TNFSF14, TNFSF15, TNFSF18, TNFSF4, TNFSF9, ULBP1, XCL1, XCL2, XCR1

Column: Table_10.xlsx-Sheet1-Gene
Caption: model was created based on the expression and coefficients of the candidate genes ( **Supplementary Table 10**)  Coefficients of 22 autophagy- and ferroptosis-related genes in the risk score model for SCCs  Click here for additional data file
Genes (22): BASP1, C8G, CAMK2N1, CYP4F12, EFNB2, EREG, FSTL3, IL1A, KEL, LIF, MME, NQO1, P4HA1, PLAC8, PLAU, POPDC3, SPIB, STC2, TFPI2, TGM2, THBD, VSIG4

Column: Table_1.xlsx-Sheet1-Ferrotosis-related_genes
Caption: (version 3.42.0) (22). Ferroptosis- and autophagy-related genes were collected according to published literature ( **Supplementary Table 1**)  Summary of autophagy- and ferroptosis-related genes  Click here for additional data file
Genes (60): ABCC1, ACACA, ACO1, ACSF2, ACSL3, ACSL4, AIFM2, AKR1C1, AKR1C2, AKR1C3, ALOX12, ALOX15, ALOX5, ATP5MC3, CARS1, CBS, CD44, CHAC1, CISD1, CRYAB, CS, DPP4, EMC2, FADS2, FANCD2, FDFT1, FTH1, G6PD, GCLC, GCLM, GLS2, GOT1, GPX4, GSS, HMGCR, HMOX1, HSBP1, HSPB1, IREB2, KEAP1, LPCAT3, MT1G, NCOA4, NFE2L2, NFS1, NOX1, NQO1, PEBP1, PGD, PHKG2, PTGS2, RPL8, SAT1, SLC1A5, SLC7A11, SQLE, STEAP3, TFRC, TP53, ZEB1

Column: Table_1.xlsx-Sheet1-Autophagy-related_genes
Genes (221): AMBRA1, APOL1, ARNT, ARSA, ARSB, ATF4, ATF6, ATG10, ATG101, ATG12, ATG13, ATG14, ATG16L1, ATG16L2, ATG2A, ATG2B, ATG3, ATG4A, ATG4B, ATG4C, ATG4D, ATG5, ATG7, ATG9A, ATG9B, ATIC, BAG1, BAG3, BAK1, BAX, BCL2, BCL2L1, BECN1, BID, BIRC5, BIRC6, BNIP1, BNIP3, BNIP3L, CALCOCO2, CAMKK2, CANX, CAPN1, CAPN10, CAPN2, CAPNS1, CASP1, CASP3, CASP4, CASP8, CCL2, CCR2, CD46, CDKN1A, CDKN1B, CDKN2A, CFLAR, CHMP2B, CHMP4B, CLN3, CTSB, CTSD, CTSL, CX3CL1, CXCR4, DAPK1, DAPK2, DDIT3, DIRAS3, DLC1, DNAJB1, DNAJB9, DRAM1, EDEM1, EEF2, EEF2K, EGFR, EIF2AK2, EIF2AK3, EIF2S1, EIF4EBP1, EIF4G1, ERBB2, ERN1, ERO1A, FADD, FAS, FKBP1A, FKBP1B, FOS, FOXO1, FOXO3, GAA, GABARAP, GABARAPL1, GABARAPL2, GAPDH, GNAI3, GOPC, GRID1, GRID2, HDAC1, HDAC6, HGS, HIF1A, HSP90AB1, HSPA5, HSPA8, HSPB8, IFNG, IKBKB, IKBKE, IL24, IRGM, ITGA3, ITGA6, ITGB1, ITGB4, ITPR1, KIF5B, KLHL24, LAMP1, LAMP2, MAP1LC3A, MAP1LC3B, MAP1LC3C, MAP2K7, MAPK1, MAPK3, MAPK8, MAPK8IP1, MAPK9, MBTPS2, MLST8, MTMR14, MTOR, MYC, NAF1, NAMPT, NBR1, NCKAP1, NFE2L2, NFKB1, NKX2-3, NLRC4, NPC1, NRG1, NRG2, NRG3, P4HB, PARP1, PEA15, PELP1, PEX14, PEX3, PIK3C3, PIK3R4, PINK1, PPP1R15A, PRKAB1, PRKAR1A, PRKCD, PRKCQ, PRKN, PTEN, PTK6, RAB11A, RAB1A, RAB24, RAB33B, RAB5A, RAB7A, RAC1, RACK1, RAF1, RB1, RB1CC1, RELA, RGS19, RHEB, RPS6KB1, RPTOR, RUBCN, SAR1A, SERPINA1, SESN2, SH3GLB1, SIRT1, SIRT2, SPHK1, SPNS1, SQSTM1, ST13, STK11, SUPT20H, TBK1, TM9SF1, TMEM74, TNFSF10, TP53, TP53INP2, TP63, TP73, TSC1, TSC2, TUSC1, ULK1, ULK2, ULK3, USP10, UVRAG, VAMP3, VAMP7, VEGFA, VMP1, WDFY3, WDR45, WDR45B, WIPI1, WIPI2, ZFYVE1

Column: Table_3.xlsx-Genes-GeneSymbol
Caption: cells by T cells (step 6), and killing of cancer cells (step 7) ( **Supplementary Table 3**)  The cancer immunity cycle  Click here for additional data file
Genes (177): ANXA1, ARG1, ARG2, B2M, BIRC5, BTLA, CADM1, CALR, CCL1, CCL11, CCL17, CCL19, CCL2, CCL20, CCL21, CCL22, CCL24, CCL26, CCL28, CCL3, CCL4, CCL5, CCL7, CCR10, CCR4, CCR5, CCR6, CCR7, CD160, CD2, CD226, CD244, CD247, CD27, CD274, CD28, CD3D, CD3E, CD3G, CD40, CD40LG, CD48, CD58, CD70, CRTAM, CSF1, CTLA4, CX3CL1, CXCL1, CXCL10, CXCL11, CXCL12, CXCL13, CXCL16, CXCL2, CXCL3, CXCL5, CXCL6, CXCL8, CXCL9, CXCR2, CXCR3, CXCR4, CXCR5, DNMT1, EDNRB, EZH2, GZMB, HAVCR1, HAVCR2, HLA-A, HMGB1, HSP90AA1, HSP90AB1, HSP90B1, HSPA12A, HSPA12B, HSPA13, HSPA14, HSPA1A, HSPA1B, HSPA2, HSPA4, HSPA5, HSPA6, HSPA8, HSPA9, ICAM1, ICOS, ICOSLG, IDO1, IDO2, IFNA1, IFNA10, IFNA13, IFNA14, IFNA16, IFNA17, IFNA2, IFNA21, IFNA4, IFNA5, IFNA6, IFNA7, IFNA8, IFNB1, IFNE, IFNG, IFNW1, IL10, IL12A, IL12B, IL13, IL1A, IL1B, IL2, IL4, IRF5, ITGB2, KLF2, KLRK1, LAG3, LAIR1, LGALS9, MAGEA4, MDM2, MICA, MICB, NECTIN3, NOS1, NOS2, NOS3, NT5C, PDCD1, PDCD1LG2, PDIA3, PRF1, RAET1E, RAET1G, SLAMF1, SLAMF6, SLAMF7, SLAMF8, SLAMF9, SMC3, STAT1, TAP1, TGFB1, TIGIT, TIMD4, TLR1, TLR10, TLR2, TLR3, TLR4, TLR5, TLR6, TLR7, TLR8, TLR9, TNF, TNFRSF14, TNFRSF18, TNFRSF25, TNFRSF4, TNFRSF8, TNFRSF9, TNFSF14, TNFSF15, TNFSF18, TNFSF4, TNFSF8, TNFSF9, TP53, VEGFA, VSIR, VTCN1

Column: Table_9.xlsx-Sheet1-ID
Caption: were significantly associated with prognosis of SCCs patients using univariate Cox regression analysis ( **Supplementary Table 9**)  Autophagy- and ferroptosis-related genes that could impact survival of SCCs patients using univariate cox regression analysis  Click here for additional data file
Genes (138): A2ML1, ADAMTS15, ADM, AKAP12, AMIGO2, APCDD1L, APP, BARX1, BASP1, BCAR3, BCAT1, BNIP3, C8G, CALML5, CAMK2N1, CDA, CYP4F12, CYP4X1, DKK1, DSG2, DUSP6, DYSF, EFNB2, EHD2, EREG, EXT2, F3, FAP, FHL2, FLNA, FLNC, FN1, FSCN1, FSTL3, FUT6, GNA12, HAS2, HRH1, HSPA12A, HTR7, IL11, IL1A, IL1B, IL6, INHBA, INPP4B, ITGA3, ITGA5, ITGB1, JAG1, KEL, KLF10, KLF7, KLK8, KRT13, KRT24, L1CAM, LAMB3, LAMC1, LAMC2, LIF, LTB, MBOAT2, ME1, MICAL2, MME, MMP1, MMP14, MSC, MSN, MSRB3, MSX2, MUC4, MYADM, MYB, MYH10, MYO1B, NEK6, NPPC, NQO1, NRP1, NT5E, OSMR, OXER1, P4HA1, P4HA2, PANX1, PCP2, PDGFB, PDGFC, PLAC8, PLAU, PLOD2, POPDC3, POSTN, PRKCA, PRNP, PTP4A1, PXDN, PXN, PYGL, RAI14, REC8, SACK1A, SEC24C, SERINC2, SERPINE1, SERPINE2, SERPINH1, SHC1, SLITRK6, SPIB, SPINK5, SPP1, SRPX, STC1, STC2, SYT7, TBX6, TFPI2, TGFA, TGFBI, TGFBR1, TGM2, THBD, THBS1, THSD1, TIMP3, TINAGL1, TIPARP, TMPRSS11A, TNFRSF12A, TNFRSF25, TREM1, TUBB3, TUBB6, UBD, VSIG4

Column: Table_7.xlsx-Sheet1-ID
Caption: high FPI + high API group compared to “others” group ( Figure 9C ; **Supplementary Table 7**)  Differentially expressed genes associated with high FPI and high API SCCs  Click here for additional data file
Genes (600): A2ML1, ABCA1, ABCC1, ABCC3, ABHD2, ABTB3, ACKR3, ACTN1, ACVR1, ADAM12, ADAM17, ADAM9, ADAMTS1, ADAMTS12, ADAMTS15, ADAMTS2, ADCY7, ADD2, ADM, AEBP1, AHNAK2, AHR, AKAP12, AKR1B1, AKR1B10, AKR1B15, AKR1C1, AKR1C2, AKR1C3, AMIGO2, ANLN, ANO1, ANO6, ANO9, ANPEP, ANTXR1, ANTXR2, ANXA10, AP2B1, APCDD1L, APLN, APLP2, APP, AQP5, AREG, ARHGAP4, ARL2BP, ARSI, ARSJ, ASAP2, ASPH, ATP10D, AXL, B3GNT5, B4GALNT1, BAG2, BARX1, BASP1, BCAR3, BCAT1, BCL11A, BCL9L, BGN, BNC1, BNIP3, BTNL9, C1QTNF6, C1S, C8G, CA12, CA2, CABYR, CALB2, CALD1, CALML5, CALU, CAMK2N1, CAMSAP2, CAP2, CARD10, CARD11, CAV1, CAV2, CCDC146, CCDC28B, CCL19, CCNA1, CD109, CD177, CD276, CD3D, CD44, CD79A, CD8B2, CDA, CDCP1, CDH11, CDH13, CDK6, CEACAM7, CEMIP2, CERCAM, CES1, CFAP251, CHGB, CHPF, CHST11, CHST15, CLCA2, CLCA4, CLCF1, CLDN3, CLIP4, CLMP, COL10A1, COL11A1, COL12A1, COL15A1, COL17A1, COL1A1, COL1A2, COL3A1, COL4A1, COL4A2, COL4A6, COL5A1, COL5A2, COL5A3, COL6A1, COL6A2, COL6A3, COL8A1, COL9A2, CORO1C, CREB5, CREG2, CRIM1, CRNN, CSAD, CSF2, CSPG4, CSTA, CTNNAL1, CTSC, CTSL, CXCL17, CXCL5, CXCL8, CYP26B1, CYP4B1, CYP4F11, CYP4F12, CYP4F3, CYP4X1, DACT1, DAPL1, DCBLD1, DDX21, DEFB1, DGKG, DIPK1A, DKK1, DKK3, DMRTA2, DNAJB4, DPYSL4, DSG2, DST, DUOXA2, DUSP6, DYSF, ECHDC2, EDIL3, EDNRA, EEF1A2, EFEMP1, EFNB2, EGFR, EHD2, EML1, ENAH, ENDOD1, ENTPD3, ENTPD7, EPDR1, EPGN, EPHX2, EPHX3, EPS8, EREG, ETV5, EVA1A, EXOC3L4, EXT2, EYA2, F13A1, F2R, F2RL1, F2RL2, F3, FADS1, FAM3B, FAM3D, FAP, FAT1, FBN1, FBN2, FCGR2A, FDCSP, FERMT1, FERMT2, FEZ1, FGFBP1, FHL2, FKBP10, FKBP9, FLNA, FLNC, FLRT3, FN1, FNDC1, FNDC3B, FOSL1, FOXA1, FOXJ1, FOXN1, FRMD6, FSCN1, FSTL1, FSTL3, FTH1, FUT6, G6PD, GABRP, GAL, GALNT3, GASK1B, GCLC, GCLM, GJA1, GJB2, GJB6, GLI2, GLT8D2, GNA12, GOLGA8A, GPAT3, GPC1, GPR176, GPX2, GREM1, GSDME, GSTM3, HAS2, HAS3, HBEGF, HEG1, HEPHL1, HIF1A, HMGA2, HMGN5, HMSD, HRH1, HS6ST2, HSPA12A, HSPG2, HTR7, HTRA1, IGF2BP2, IGF2R, IGFBP3, IGFBP5, IGFBP6, IGFL1, IGLL5, IL11, IL17RB, IL1A, IL1B, IL1RAP, IL31RA, IL34, IL6, IL7R, INHBA, INHBB, INPP4B, IRS1, IRX6, ITGA2, ITGA3, ITGA5, ITGA6, ITGAV, ITGB1, ITGB4, ITPRID2, JAG1, JCHAIN, KDELR3, KEL, KIAA1549L, KIRREL1, KLF10, KLF7, KLK10, KLK5, KLK7, KLK8, KREMEN2, KRT13, KRT14, KRT15, KRT17, KRT24, KRT4, KRT6A, KRT6B, KRT78, KTN1, L1CAM, LAMA1, LAMA3, LAMA4, LAMB1, LAMB3, LAMC1, LAMC2, LDLR, LGALS4, LIF, LIMA1, LIMCH1, LOXL2, LPAR1, LPAR3, LPCAT1, LPCAT2, LRP12, LRP8, LRRC15, LRRC8A, LRRC8C, LTB, MAB21L4, MAGEA4, MAL, MALL, MAP1A, MAP1B, MAP2, MAP3K20, MAP4K4, MARVELD1, MATN2, MBOAT2, MCFD2, MDGA1, ME1, MEGF9, MEI1, MET, MFAP3, MFAP5, MICAL2, MLLT11, MME, MMP1, MMP10, MMP12, MMP13, MMP14, MMP2, MMP3, MN1, MRC1, MSC, MSN, MSRB3, MSX2, MUC4, MXRA5, MYADM, MYB, MYH10, MYH11, MYO10, MYO15B, MYO1B, MYO5A, MYOF, MYORG, MZB1, NAMPT, NAV1, NCKAP1, NEFL, NEK6, NID1, NID2, NIPAL4, NMU, NOS2, NPPC, NPR2, NQO1, NR0B1, NRG1, NRIP1, NRP1, NRP2, NT5E, NTM, NTS, NUPR1, NXPE3, OCA2, OR2I1, OSGIN1, OSMR, OXER1, P4HA1, P4HA2, PALLD, PANX1, PANX2, PCDH7, PCDHGC3, PCP2, PCP4L1, PDGFB, PDGFC, PDGFRB, PDPN, PFN2, PHLDB2, PI3, PLAC8, PLAU, PLEC, PLOD2, PMEPA1, POPDC3, POSTN, PPFIBP1, PPP2R2C, PRKCA, PRNP, PROCR, PRSS23, PRSS27, PTGR1, PTHLH, PTP4A1, PTPRD, PXDN, PXN, PYDC1, PYGL, RAB31, RAB38, RAB3B, RAB6B, RAI14, RALB, RAP1GAP, RDX, REC8, RECQL, RELL1, RGS20, RIT1, RNF207, RNF217, SACK1A, SACK1B, SCD, SCN9A, SCNN1B, SCNN1G, SDC2, SEC23A, SEC24C, SELENOI, SEMA3A, SEMA3C, SERINC2, SERPINE1, SERPINE2, SERPINH1, SFRP2, SGCE, SGMS2, SGPP1, SH2D5, SHANK2, SHC1, SHISA4, SIRPA, SLC12A8, SLC16A1, SLC2A1, SLC2A3, SLC35F3, SLC35F5, SLC35G1, SLC39A14, SLC3A2, SLC60A1, SLC6A2, SLC7A11, SLC7A5, SLC7A8, SLITRK6, SMIM22, SNAI2, SOST, SOWAHC, SPARC, SPIB, SPINK5, SPIRE1, SPOCK1, SPON1, SPP1, SPRR3, SPRY4, SRPX, SRPX2, SRXN1, ST3GAL1, STC1, STC2, STON2, SULF1, SULF2, SUSD4, SYCP2, SYT7, TBX6, TENM2, TFPI2, TFRC, TGFA, TGFBI, TGFBR1, TGFBR2, TGM2, THBD, THBS1, THBS2, THSD1, TIMP2, TIMP3, TINAGL1, TIPARP, TM4SF19, TMEM158, TMPRSS11A, TMPRSS11B, TMPRSS11D, TMPRSS2, TMSB15A, TMTC1, TNC, TNFAIP6, TNFRSF12A, TNFRSF25, TNPO1, TNS1, TNS3, TP63, TREM1, TSHZ3, TSKU, TSPAN18, TSPAN7, TUBB3, TUBB6, TXNRD1, UBASH3B, UBD, UBXN11, UCHL1, UGDH, UGT1A6, UGT1A7, ULBP3, VCAN, VEGFC, VSIG4, WNT5A, WNT7A, WNT7B, XPR1, ZAP70, ZBED2, ZBTB38, ZDHHC9, ZNF469
